Paper: PMC6324778
Source: Rummagene, which extracts columns of genes from supplementary tables. Genes are given as human symbols even where the study used another organism, and not in the table's order.

Column: oncotarget-09-37407-s002.docx-0-Gene_Symbol
Genes (9): CPB1 FN1 SPP1 POSTN SFRP1 ATP5PO PI15 HPRT1 GAPDH
